Gene lists read by software from the paper's tables and supplementary files (Rummagene). Names were converted to human gene symbols, whatever the organism studied; row order is not kept.

Genes (11): SOD1 GAPDH GPX1 CAT TP53 AKT1 GPX2 MYF5 PTEN PCNA SOD2
Column: main.nxml-Table_1-Genes1

Paper: PMC11513461
